Paper: PMC9301876 (part 4 of 5)
Source: Rummagene, which extracts columns of genes from supplementary tables. Genes are given as human symbols even where the study used another organism, and not in the table's order.

Column: mmc4.xlsx-Principal_cell_cluster-Dataset_S3_Markers_of_non-immune_cell_clusters_from_normal_cell_atlas_Related_to_Figure_4
Caption: mechanism similar to that of benign collecting duct cells (Figures 4B and S3A–S3D and **Dataset S3**)  Dataset S3. Markers of nonimmune cell clusters from normal cell atlas, related to Figure 4
Genes (615): SMIM22, CDH16, CCND1, JUND, GSTA1, PDE4D, VEGFA, SLC3A1, ABCA5, PRSS23, RHCG, PLPP3, HSPA5, PAX8, AAK1, TMSB4X, ACAT1, ACTG1, COX6A1, LRPAP1, CCNL1, HIF1A, BCAM, TMA7, CD46, GABARAPL1, PSAP, DMKN, ATP6V1F, HLA-A, AMD1, SNX5, TOX3, SLC39A6, AFF1, PDIA6, CALM2, SELENOT, DDIT3, TMCO1, TACSTD2, DSP, TFRC, SPINT2, HMGCS1, BBLN, TMPRSS2, NUDT4, PFKFB3, PAPPA, TMEM50B, LAPTM4B, RPS27L, ZDHHC3, TWSG1, MUC20, GSTA2, KNG1, CDK2AP2, CYBA, EPCAM, PPDPF, CD63, UGT2B7, FGL2, TSPAN6, ECI2, PLPP5, INSIG1, IDH2, SMIM5, EGR1, CLDN4, TNFRSF12A, CREM, SQLE, JPT1, CLCNKA, SCARB2, GABRA2, COXFA4, PEPD, B2M, ELF3, SERPINA5, ACAA2, ZFP36L1, ACVR1B, PLS3, SGPP2, ATF3, DCXR, PIGR, SPTSSA, DAD1, ATP1B3, ENO1, ADI1, GCSH, SLC25A5, SNX2, IL6ST, NAA20, XBP1, STC1, CALM1, RER1, CMBL, PTGR1, NIPSNAP2, NFAT5, ARSD, IER5L, MSMO1, BHMT2, S100A6, MECOM, JUNB, PTBP3, S100A13, ERP29, ETFA, MFF, SIM1, AIF1L, TMEM72, EEIG1, BKGD, GSN, EDN2, NDFIP1, UACA, EMX2, TSPO, IER2, CDKN1C, RBP5, CADPS2, S100A2, CYFIP2, TMED7, ETFB, PEBP1, ATP6V0A4, PHYH, ITGA2, PDZK1IP1, HSPA2, LRRFIP1, TNFSF10, ATP1A1, IFI30, FAM107B, CLDN7, LAMTOR5, PRPS2, HERPUD1, HLA-DRA, RBBP8, TPM4, ZNHIT1, TRIM2, PTP4A2, SPTBN2, DHRS7, SCPEP1, RPL13, SCIN, LGALS3BP, BHLHE40, NR4A1, PIGQ, MT1F, ADM, TGOLN2, CLU, ALDOB, MNS1, GRHPR, CCPG1, PLAAT3, KRT19, ZNF503, PPP1R9A, PDZK1, SEPHS2, TOB1, RPS28, CTSB, KRT18, ZNF208, RPS15, DCUN1D1, MIF, ITM2C, NFIB, WDR83OS, HS6ST1, PDIA3, ANXA2, SPPL2A, THSD7A, ZFP36L2, GNG11, DCDC2, AQP2, BAG1, ERMP1, LPCAT2, CLCNKB, PAWR, DUSP1, UQCRH, TMEM238, MBP, PTGER1, RIDA, NAT8, CA2, UBA52, TPT1, PPIC, KCNJ16, RANBP2, ATRX, KL, ADIRF, RPS16, FOSL2, VEPH1, MT1E, IMPA2, NUPR2, HSPE1, PLEKHJ1, IGFBP3, ANXA11, PTGER3, RASSF7, SLC38A1, RPS11, PIK3C2G, MIOX, CFLAR, POU3F3, BTG2, MT-ND6, CYCS, ANK3, CD81, RPL19, ASS1, EEF2, ZFP36, SELENOP, TCEAL9, ST6GAL1, IGFBP2, H3-3B, PIM3, BEX3, ECH1, SLC16A7, PRKAG2, MTURN, ATP6V0E1, C5orf15, ATP6V0C, COX20, LAMB1, SERINC2, FBP1, RPLP0, UXS1, COL18A1, CALR, GPRC5C, ADH1C, RPL13A, CAMK2N1, DDR1, ID2, RPS7, KCNJ1, ATP6V1A, DZIP3, LYPLAL1, ARG2, MIDN, BNIP3, CAPG, HLA-E, GINM1, APMAP, RASD1, RALBP1, ST13, TXNDC17, B4GALT1, LDHA, TCEAL3, FTL, COBLL1, MGST1, ALDH6A1, CNDP2, BLNK, MITF, ACAA1, IQGAP1, TFAP2A, RPL6, ATP5MC1, PNP, CLIC4, RTN4, SCCPDH, NR0B2, PLXNB2, APP, NACA, DPM3, CRYAB, SMIM24, YWHAZ, HLA-B, APLP2, TMEM176A, SYTL2, ACY1, ID3, RACK1, TMED10, GPX4, LAMP1, PCK1, TMEM9B, CALD1, SLC2A1, AQP3, TMED5, GADD45B, FNBP1L, ASAH1, H2AC6, HSPD1, GPRC5B, HIGD1A, ID1, PERP, GMNN, TSPAN1, H1-0, EEF1D, MYO6, CLN5, HMGCS2, SLC8A1, RPL10, TMBIM4, SYNJ2BP, GATM, TMSB10, SPINT1, WNK1, HSD11B2, VIM, HOXD8, MYH10, KTN1, MT1G, ATOX1, SLC5A3, CYP51A1, MUC1, CYS1, CTSD, H1-10, RRAD, RAB25, TXNIP, ARL6IP1, SLC66A3, TMED4, PLLP, HLA-DRB1, WSB1, PHLDA2, SPP1, TSPAN3, SUCLG1, FDFT1, CROT, SEPTIN7, NICOL1, CXCL14, TTC3, UCHL1, HMGCR, ATP5F1B, BRI3, CYB5A, IFITM3, F11R, PTPRF, LLGL2, MT1X, NPTN, CXXC5, SORL1, MAN1A1, ECHS1, SLC25A25, S100A11, IDI1, WFDC2, STAT1, KDM5B, ATP6AP1, ZNF44, CFDP1, DEFB1, GSTM3, MTR, PCM1, CA12, BBOX1, SAT1, EEF1B2, PKM, TSTD1, ACSL3, UGT3A1, GATA2, KLF6, CLCN3, DNPH1, CDH1, SCNN1B, MAP4K3, RPS13, MGP, L1CAM, TMEM59, SH3YL1, RDH11, SRI, DBI, FAM3B, OCIAD2, SPAG9, CEBPD, CD59, VASN, MAL, CD9, ARFGEF1, SAT2, HOXB8, NDUFB9, ADGRG1, MXRA5, PTPN13, RPL23, AKAP9, SLC25A29, FTH1, COX5B, HLA-C, LGALS1, AKR1B1, MT2A, METRNL, IRF2BPL, ACSL4, PAX2, CALB1, APOE, ACADM, TMEM245, CD24, RHOBTB3, MT-ND2, SCNN1A, HES1, TFCP2L1, FOS, PNKD, AGL, NDUFA5, IER3, RAB11FIP1, TMEM52B, CLTRN, SNRPN, IGFBP7, CAPS, CHCHD10, EFCAB14, CD82, TIMP3, MRPL33, IFITM2, TPM1, PPP2R3A, NFE2L2, ATP6V0B, SLC12A3, GLRX, CTSH, RHOC, ACTB, ARLN, HOXB7, SOD1, REEP5, CD74, KITLG, FOLR1, ATP1B1, GATA3, MYO10, CXADR, ARL4D, AHNAK, KRT8, NDRG1, MINDY2, RDH10, ATF6, FUCA1, GLDC, MOB1B, LRBA, CLMN, OGDHL, TMEM213, ZNF292, MMP24OS, ZFYVE16, CPVL, TMEM178A, MT1H, SMIM14, RPS20, ABCB1, RPL18A, ALDH2, SLC3A2, DUSP2, ERBB2, EMX1, LGALS3, PDHA1, PRDX3, RNPC3, CLDN8, TXN, LMO7, RTN3, PPARGC1A, GADD45A, UTRN, RDX, ASAP2, RPL27, BDH2, AKR1A1, MYO1B, HEBP1, PKHD1, NTN4, MICOS10, JUP, AKR7A2, DDX17, SCNN1G, COMT, SDC4, SRGAP3, BHMT, HACD3, MAL2, COX8A, TMEM256, LHX1, HSP90B1, ITGAV, GIPC1, ACSM2A, GCC2, ARID1B, COA3, GPX3, SARAF, MACC1, FXYD4, PRSS8, UBC, TMEM35B, SERPINB6, QPRT, TPD52L1, CYSTM1, GDF15, CRYL1, DAB2, PVALB, DDIT4, TBX2, RPS17, IVNS1ABP, BTG3, ID4, SELENOM

Column: mmc4.xlsx-Intercalated_cell_cluster-Dataset_S3_Markers_of_non-immune_cell_clusters_from_normal_cell_atlas_Related_to_Figure_4
Caption: mechanism similar to that of benign collecting duct cells (Figures 4B and S3A–S3D and **Dataset S3**)  Dataset S3. Markers of nonimmune cell clusters from normal cell atlas, related to Figure 4
Genes (760): SIM1, WNK3, HACD3, UNC50, PAPOLA, NDUFA10, SHROOM3, MRPL33, PERP, ACTG1, MRPS12, SELENOH, ATP6AP2, IQGAP2, CEBPZOS, ATP6V1G3, ADI1, MAL, TMPRSS2, AKR1A1, RPL7, JPT1, TMEM106C, MRPS35, SPX, TBC1D24, SGPP2, ATP6V0C, GNA11, MYO10, ACSM2A, ATP6V0D2, LIMA1, ERGIC2, ATP6V0B, NDUFA12, CTSD, FOXP1, RPL41, RPL27, HSPH1, STX18, ZFP36L1, MT2A, RPS23, SINHCAF, WDR1, COX8A, PDCL3, ACTN4, ZMPSTE24, TECR, RPS9, MAGI1, GSTA1, PVALB, EIF4A2, ATP5PO, NDUFA5, SCPEP1, SLC4A1, HSPA8, TOMM7, TRIM2, BORCS7, JUN, MUC20, RPL36, CKB, RPL36A, HMGN1, TSPAN7, MUC1, SPTLC2, MT1X, UQCR10, CXCL14, EXOSC7, C1orf53, SLC25A4, COX7A1, HEPACAM2, CAB39, BBOX1, FGF9, RNASEK, TTC39B, MT-ATP6, HSBP1, SOAT1, ATP5F1C, ANXA11, CITED4, CYCS, BKGD, CAPG, HNRNPA1, GRB14, NPTN, PCMT1, SLC38A1, ANXA2, LRRC75A, PARVB, ZNF91, FNBP1L, BTG3, TMEM176A, RPL17, RTN3, MT-ATP8, NDUFV2, CLCNKA, GAS6, RPS18, C16orf89, PLEKHB2, RPS4X, HSPA5, CLDN8, EEF2, NOP53, IGFBP7, ACAT1, TPD52, UQCRH, RPS20, RPL7A, ERO1A, COBLL1, TMEM33, RPL39, BBLN, RPL21, COMTD1, EIF3L, UQCRQ, SLC4A9, UBA52, RPL9, RPL22, DSG2, SAV1, SERPINB6, CALR, MPC1, NAXE, METTL9, CNIH4, PKM, NUCB2, MPP7, GNG12, RPS27L, ISCU, PHLDA1, QDPR, UGT2B7, RBP5, TMEM123, MTX2, SLC25A3, RPL35, CYBA, MT-ND4L, DNAJB1, GATM, CERS4, DSP, CDH1, RTN4, ECHS1, NME2, GSTA2, SPTBN1, RARRES2, COL6A1, SPINK1, PHKB, PPP2R5A, SEPHS2, ATP6V0A4, ATP6AP1, NDUFC2, RPS19, RIDA, RPS3, BCAP29, TSTD1, CAPN2, TMBIM4, COMMD6, PPP1R12B, SLBP, UQCRB, COX4I1, CAV2, ITGB1, KCTD12, PEPD, TOX3, TMA7, NDUFS5, VDAC1, COX17, FAM24B, MCRIP2, SKAP1, UBL3, CLIC1, ANXA4, RPL4, MINDY1, TMCO4, PTBP3, RNF152, RPS10, NIT2, ATP6V1D, SULT1C2, LRP11, POLD4, ATP5MC3, ARHGAP18, ADIRF, BOLA3, AKR7A2, SLC66A3, RPL30, SC5D, MIF, NDUFB5, DEFB1, RCAN2, PTGES3, ZNF503, HSPA1B, BACE2, CTSC, RPS12, SDHD, RPL5, HIPK2, REEP5, HLA-C, RPL31, DNPH1, PMPCB, MT1E, SEC11A, ASS1, WNK1, PRKAG2, ADGRF5, TXNIP, CAPS, RPL37A, RBM47, COX7B, CTSH, SLIRP, PCK1, STXBP3, OFD1, RHOC, SEL1L, HNRNPF, NUDT16L1, PPDPF, FXYD2, STK17A, COA3, SAT2, DLD, HLA-E, SLC25A5, DMKN, WFDC2, SNX6, CMBL, PCNX4, COX7A2, CFDP1, HSP90AA1, GLRX, TMEM238, SDCBP, RPN2, RPL10A, GADD45B, GPRIN3, TMEM52B, SPIRE1, C12orf75, GADD45G, ATP5F1E, VDAC2, HADHA, RPS27A, TMEM101, G0S2, FAM13C, TMEM9B, MICOS13, ATP5PF, GLTP, CA12, ABCC4, NDUFAF4, ATP6V0E1, LIMS1, CNDP2, NDFIP1, MSN, DAB2, RPL13A, RPL12, HSPA9, ATL2, CD46, PDIA3, ECI2, RAB40B, MDH2, DNAJA1, EPS8, NDUFA6, KRT7, BHMT, GMPR, ZNF208, RPS14, MAP4K3, ERP27, EIF3F, UQCRC2, COX20, DCXR, AMFR, LMO7, XBP1, TXN, RRBP1, IL6ST, TBC1D1, MT-ND1, SUCLG1, CHCHD2, CHL1, NDUFA8, CTSB, PSMA7, S100A11, CD74, MYH9, PFDN5, CLDN7, ATP5MG, SELENOW, SCGB2A1, CAMK2N1, CRYAB, RPL27A, CA2, SLC25A39, TBC1D14, GALNT11, COPRS, PRLR, IL18, CELF2, KRT8, OGDHL, NDUFA13, ATP6V1C2, TEX264, TMEM59, COXFA4, SERINC2, TSC22D1, RRAGD, RPS15A, IFITM3, RPL23A, BTG1, RPLP1, GOLM1, RWDD4, COX6A1, ITPR2, FBXO21, RPL18, B2M, UQCR11, CALM1, RPL38, CDKN1C, PRDX6, UGT8, MPPED2, SCIN, NDUFB8, GULP1, ATP6V1A, SYNJ2BP, KIT, MT-ND6, MT1F, SLC3A2, DMRT2, LITAF, RPS6, NR2F2, WASHC3, FBP1, ITIH5, GNAS, NDUFB9, NDUFB11, FTH1, RPL35A, HSD11B2, FXYD4, ATP6V1H, VMP1, SFT2D1, IDH2, ECH1, CD63, GNPNAT1, SKP1, TIMP3, SLC3A1, COX5A, ANGPTL1, CALD1, ATRAID, EIF3K, RPL23, ST14, SPP1, PEBP1, MT-ND2, RPS24, VIM, CLIP1, CYB5A, TMEM87A, IFITM2, HSPA1A, SEPTIN7, FBXO34, RAN, HLA-DRA, SMDT1, PNPLA8, MGST1, RPL3, RPL10, LDHA, GATA2, RPS13, STARD10, STAP1, PDE1C, LAPTM4B, FMC1, TMEM141, EML2, JADE1, MRPS6, TFCP2L1, NNT, CLN5, ANXA5, THEM4, FBXL5, SNRPE, RPLP0, ITM2C, CFLAR, TST, NUPR2, SLC26A4, MBP, CCNI, AZGP1, DYNLT3, ID1, PDZK1, HPRT1, RTRAF, RPS27, PPP1R14B, EPCAM, HSP90AB1, TMEM51, MT-ND4, COX5B, ATP5F1B, DNAJB6, NACA, MAP1LC3A, SPINT2, RASD1, CKMT2, CYC1, SRI, SH2D4A, RPS8, RPL24, CTNNA1, BHMT2, ATP1B1, MRPL16, MT1H, ISOC2, HIGD1A, RALGPS2, MARCKSL1, RHOBTB3, RPL29, RPS16, ABHD2, NEDD4L, RPL28, MESD, GPAT3, RSRP1, MAP1LC3B, MIOX, SLIT2, SMIM5, METRNL, ATP5MC1, PRPS2, PTMS, IAH1, SLC26A7, SORL1, TMEM61, RHCG, RHBG, APOC1, MAL2, RPS25, GLUL, LMAN1, ATP6V1E1, ALDH6A1, FAM162A, COX7C, FGF7, RPL15, RPL26, UHMK1, RPL11, ITGA6, MAN2A1, TAX1BP1, KRT18, NIPSNAP2, RPS3A, TMEM14B, CHCHD10, COPE, MAGED2, TOMM20, RPL37, HIGD2A, SEC14L1, FOS, ARL4D, PDIA6, NXPH2, PBDC1, ANP32A, GRHPR, CIB1, RPL14, SRSF5, OCIAD2, PRDX5, HLA-DRB1, ACAA1, EEF1G, DMAC1, RDX, BSND, MARCKS, OXCT1, GTF2A2, RPL13, ATF7IP2, FAM3B, CYS1, RPS29, PDZK1IP1, ABCA5, LGALS3, ARHGAP29, MRPL15, FAU, RPS11, NAT8, RPL8, EEF1A1, CLTA, PPIF, MINDY2, NFE2L2, ATP6V1F, MIEN1, CSTB, GPX3, FAM107B, DDR1, RPS2, MT1G, ATP5F1A, ACSL3, EIF1, TNFSF10, FOXI1, MOB1B, AK3, RPS17, KIF3B, FTL, HERPUD1, RER1, AKAP9, CCNDBP1, ADM, TSPO, CA8, PLPP3, ALDOB, DHRS7, DUSP15, BDH2, PPARGC1A, CDA, UAP1, PNKD, FOXO1, OCIAD1, TMEM213, SCRN1, SPCS2, DYNLL1, POLR1D, PTGER3, ALDH2, PLLP, CYSTM1, RPS15, FAM3C, MT-CO3, CD9, HSP90B1, MCCD1, GLS, RAB13, TSPAN5, BSG, MAGI3, VAPA, BRI3, OST4, RACK1, HIBCH, ATP5MK, COX6C, RPL32, ATP5PD, UQCRFS1, ALDH1A1, SLC25A6, PLEKHJ1, IDI1, PEX7, ESRRG, ACAA2, TTC3, MT-CYB, RPSA, PRKAA2, ERLN, TSPAN8, RAP1GAP, EFHD1, SDC2, SVIP, PFN2, AHSA1, GOT1, CYP51A1, ATP5PB, C18orf32, CLNK, GSPT1, TMEM116, LAMTOR5, ANKRD9, SCNN1A, HLA-B, SLC43A2, PXK, PDE1A, EIF4B, H3-3A, CPQ, RPL6, NRDC, COQ9, TMEM176B, TWF1, LNPEP, KIF21A, COX7A2L, TMSB10, GNG11, TMSB4X, NDUFA7, SDC4, PCSK1N, SERPINB1, SLC16A7, GSN, RPS21, APP, BTG2, CIRBP, MICOS10, RPS5, CLCNKB, NDUFB2, SEMA3C, RPL34, HADHB, FKBP1A, SOD1, PACRG, RPL18A, ADGRF1, ZDHHC3, MSI2, RAB25, SNTB1, SRARP, CALM2, OAZ1, TUSC1, ECI1, HECTD1, MANF, PLAAT4, GABARAPL1, PLCG2

Column: mmc4.xlsx-Fibroblast_cluster-Dataset_S3_Markers_of_non-immune_cell_clusters_from_normal_cell_atlas_Related_to_Figure_4
Caption: mechanism similar to that of benign collecting duct cells (Figures 4B and S3A–S3D and **Dataset S3**)  Dataset S3. Markers of nonimmune cell clusters from normal cell atlas, related to Figure 4
Genes (1148): MT1H, BAG1, RCN1, KDELR1, PNISR, BZW1, COL14A1, PKM, TAGLN, SNU13, PSMC3, COX7A1, IL34, BLVRB, PSMB6, TMEM109, H2AJ, HIPK2, PEA15, TPI1, FILIP1, GCC2, EBPL, SVEP1, NAP1L1, SDHAF2, CEBPZ, TSR3, KLF3, RPS16, PPP1CB, SCP2, ARID4B, STAT2, PWP1, PTEN, RBM39, GYPC, H3-3A, CTNNAL1, RND3, NPC2, EHD2, ALDOB, SENP6, DNAJC8, RERG, RPL30, SYPL1, CD164, ENG, PRELP, KMT2A, PDZK1IP1, MRPL11, NDUFA13, MYDGF, CRYAB, APRT, NFIA, PPHLN1, SPRY1, XPO1, LDHB, ADRM1, RPS2, CALU, TLCD5, TSC22D1, TIMM13, FILIP1L, LPP, RPS10, PLXDC2, HLA-E, NDUFB1, SSR4, HMGN2, MICOS10, RPL12, ATP6V1F, SAT2, GOLGB1, ENPP1, SRSF9, UBE2V1, P4HB, PRDX6, RPS27, ZCRB1, PROS1, RBMS1, GFRA1, HCFC1R1, ZC3H13, AHNAK, PHB1, SERPING1, CZIB, LAMP1, FAM107B, USP16, TXNDC17, NDUFA7, TMBIM4, CSRP1, HLA-B, ATP6V1D, COL4A4, COL4A2, CFH, LTBP4, DDT, TAF1D, NDUFAB1, TANC1, SLC25A5, CHMP2B, TTC3, FLNA, ABHD14B, VCAN, PLD3, DNAJC3, CBR1, RAB14, SUCLG1, PHIP, CST3, PGK1, OGN, RPL5, IL1R1, RPS23, PSMC5, SRSF3, STT3B, EDNRA, BBLN, ACADM, TMEM141, ATP5MK, GUCY1A1, RBP1, ITIH5, LMNA, RAN, RPS11, TRMT112, ATP5F1A, RBMS3, LSM14A, SRI, MIA3, BMP5, NDUFB5, ACTB, CCDC50, YWHAZ, FBXO21, GNB2, CIRBP, C14orf119, SPCS2, GADD45B, TUBA1B, NUB1, CCN1, CAT, FKBP10, EPAS1, CCNI, RNF13, PHLDA1, LY6E, HOXA10, PAXX, HADHA, SCAND1, SLC39A1, NDUFS8, HINT2, EEIG2, SRRM1, SUGT1, MMP2, BMI1, PBX1, IGFBP4, SNRPD2, EIF4G2, CDC40, ADI1, RPS18, THY1, HHIP, NIPBL, MBNL2, EIF4A2, ISG15, IER5L, CSTB, NSRP1, UFC1, FHL2, SLC38A2, CTSO, ZHX1, ALDH6A1, ANXA4, HMGB1, PRDX2, CHD4, AURKAIP1, SDHC, OS9, LIMS1, ADH1B, MT-ND1, TAX1BP3, LRP10, S100A13, SELENOP, TM9SF1, ZFR, ATP6V1G1, PRRC2C, UBE2I, PCK1, ABCA8, ARHGDIB, TMEM50A, SLIT3, FGFR1, ATP5PB, ZMAT3, SEC24D, SDF4, NUPR1, KHDRBS1, SEPTIN7, PSMA2, CTSK, NUCKS1, COX20, RPL35, MARCKS, PTGR1, PTN, CCDC82, COX4I1, PNKD, RPL24, RNF181, GSTA1, ANGPT1, TLE5, SH3BGRL, FN1, PLTP, ABCA6, CPQ, ACAA1, LITAF, GGNBP2, TPR, COL6A3, POGLUT3, PRDX3, TMEM98, RPS4X, ARGLU1, GRAMD2B, SLC30A7, FBP1, SH3D19, UQCR11, RPS5, RBM3, MDK, CD55, EGR1, TSTD1, ST13, AK3, GNG11, GSTA2, ATP5ME, TGOLN2, PDLIM3, GOLGA2, EFEMP2, SLC3A1, PDZK1, RNMT, PABPC1, TSPAN3, BICC1, PCYOX1, PCDH10, TRA2B, TSPYL1, FBXL3, KRT18, TSHZ2, RPL29, BNIP3L, NFIC, LFNG, FOS, LGALS3BP, ATP6V0B, PID1, ATP5PD, TMEM176A, PRKDC, MRPL57, ADD1, TCEA1, TPM2, MPC1, S100A6, CXCL14, CHCHD10, COXFA4, EIF3H, F2R, H4C3, SLC25A4, ABCC9, TOMM6, NDN, PRXL2A, EFEMP1, PPIC, CRIM1, TMCO1, CD151, CLTA, DDX17, HMGN3, PPIB, LMO7, PLSCR1, SH3BP5, RPL32, NDUFS7, TCF25, MAX, YIF1A, IFI27L2, LMOD1, CBX5, EID1, HSPA1A, KAT6A, GADD45A, TMEM230, DKK3, COMMD3, PIP4P2, IGFBP7, LDB2, PRDX4, TPM3, SFPQ, IGFBP3, CSGALNACT2, HERPUD1, ATP5IF1, RPLP2, RPL6, M6PR, SGCB, PTGDS, RPL36, PLAC9, SFRP1, GLG1, S100A10, GHITM, LMCD1, RTN3, NPEPPS, AZI2, NDUFB3, ECI1, CDC42EP3, KMT2E, CTSL, VIM, AHI1, MT-ND4, NID1, RPL37, CDC50A, RBM25, UQCRFS1, AP2M1, PDIA3, VAPA, CTSH, APOE, NDRG1, SKIL, UBE2E2, CXCL12, RPS3, GOLIM4, ACTG1, CTBP1, CDKN1C, RAB34, PPP1CC, COX7B, GPC3, PPIL4, PTGER4, SDHD, MTDH, FAM3C, CFHR1, COX5B, MBNL1, UQCRQ, HIKESHI, FXYD6, ACIN1, COX6C, RPL14, FSTL1, C7, RPL35A, ITGB5, SERPINF1, ACAT1, SCAF11, TMEM179B, SERPINH1, SDC2, CYP1B1, C12orf57, COX17, JUNB, PAFAH1B1, HSPD1, USP9X, HNMT, MMP23B, BRI3, GAPDH, ANXA2, DAB2, PEBP1, TNRC6B, NDUFC1, TM9SF3, ZFP36L2, GRHPR, PIK3R1, CLU, KRTCAP2, HLA-DRB1, ZEB2, SMARCA2, MAML2, UQCRH, CEBPD, LUC7L3, PMP22, BOD1L1, SEC22B, CD74, ID4, CHID1, ATP5MF, MYH10, PRNP, RSL1D1, RPL18A, NDUFB9, ASPN, MFGE8, NDUFS4, MIOX, NDUFB10, NR2F1, WSB1, LPIN2, SGCE, TMEM50B, IGFBP5, HLA-DRA, H2AZ1, TAOK1, RPS13, FBN1, SPPL2A, PLAAT4, LTBP1, ALDH2, UGT2B7, MT-ND4L, COPE, MT-CO3, HNRNPR, CALM2, CD9, ITGA1, MYO1B, ARF4, MYADM, PPA1, FNDC3B, RALA, VKORC1, RPL36AL, MZT2B, UXS1, RAMP1, MOCS2, REST, PSMD8, TMED10, PSMC2, SF1, SRP9, ECHS1, MT2A, LRRFIP1, BRD4, CYC1, TWF1, AKAP9, GLRX, TSPAN4, ZFP91, GLS, THBS1, UBE2B, NNMT, TNC, DYNC1H1, TENT5A, BHMT, LMAN1, TALDO1, RPS15A, MOXD1, HNRNPA0, KLF9, PPP1R14A, TMED2, SEC31A, LIFR, FBLIM1, SMDT1, ASS1, ATXN3, USE1, RPL41, ANXA1, IDH2, PNN, DNAJC1, NDUFV2, FHL1, DEGS1, TCF4, NAA38, ECM1, IER2, NUCB2, TOMM5, RPS9, INAFM1, DTWD1, KGD4, NFKBIA, RTRAF, SRP72, CAMTA1, ARMC10, ECH1, ARPC3, PSMD7, SAP18, AP3S1, EML4, C11orf58, ANXA5, NPDC1, NPY1R, UACA, TMBIM6, CCN2, COL18A1, ENDOD1, COL15A1, NPTN, NENF, HINT1, MEIS2, PRDX1, DDR2, AP2A2, HNRNPK, COBLL1, CD63, CTSC, ROCK1, TNFSF10, CAST, ILK, SAMD9, BBOX1, RPS12, IFI16, DCXR, UBE2J1, MESD, RSRP1, IL6ST, IFITM2, RPL3, RNF130, MYLK, CREBRF, THRAP3, PLAAT3, ANAPC16, ZMAT2, GABARAPL2, AKR1A1, ISLR, ITSN1, MAP4, RCN3, SERPINE2, COL4A1, ITPRID2, ANXA6, PDIA6, H3-3B, SPINT2, MT-ATP8, GLRX5, UQCR10, ANKRD50, NDUFA2, CISD1, WASF2, SRP14, PCSK1N, GOLM2, SPAG9, ATP5F1C, ETFB, GSTK1, IGFBP6, ACTN4, NDRG2, CYCS, COX5A, CAVIN3, ENO1, TPM1, MT-CO2, SMARCC2, COL6A1, RPL13, TNS1, PARK7, ITGB1BP1, MBTPS1, SPARC, SMC1A, MDH1, JAK1, TIMP2, NDUFB7, MYH9, RCN2, LIMA1, RIDA, SEC11A, SF3B5, PSAP, NAT8, CIAO2B, PSMD11, ST6GALNAC6, UBA52, UBC, KDELR2, EIF3M, APOD, NDUFA5, MPHOSPH8, FTH1, TMX4, MT-CO1, SVIL, TNS2, PARVA, DBI, RAPGEF5, PDLIM2, CALR, ASAP1, CHMP3, PSMA1, MT-ND3, YIPF5, SSR2, PLA2R1, EPN1, RPSA, RPL38, LRP1, DEK, ATP1A1, IK, ACSM2A, HNRNPF, GSTO1, REX1BD, NR3C1, SLC25A3, GGT5, CD24, NFASC, C18orf32, MRPL34, MAP1B, NME2, UQCRC2, CEBPB, AKAP12, DCTN2, MRPL41, NUCB1, ECI2, BNIP3, RPS3A, EEA1, LAMTOR5, RORA, ROMO1, SPCS3, TCEAL3, TCEAL4, CCDC107, MT1F, HNRNPD, PELO, SCPEP1, NRP1, CSNK1A1, CRISPLD2, ASPH, ACTA2, PBRM1, SEPHS2, GATM, FOXS1, ISCU, SNX3, GEM, CD47, DDAH2, MGST1, SH3YL1, PHF3, ARF1, CRYL1, GCSH, JKAMP, ANKRD12, NEXN, METRN, ATP5F1D, PSMD12, NDUFB4, TMSB4X, EPB41L2, LTBP3, SMARCA1, NDUFA12, PLSCR4, PCBD1, MT-ND5, LMO4, SUMF2, CYBRD1, SELENOW, C1S, IRF2BP2, SMIM10, BCAP29, LAMB2, REXO2, ZRANB2, CIRSR, SRRM2, YBX3, MRPL20, CAP1, INHBA, MPZL1, BEX3, COX14, PLOD1, BKGD, CCDC80, BDH2, CFAP36, MGST3, BST2, CLMP, EIF2S3, ARHGAP29, ID3, RB1CC1, LAMC3, APP, CD81, HSPB6, TPM4, TFPI, ARFRP1, HEBP1, PEPD, RDX, PDE5A, IFITM3, CNN2, CCDC102B, AASS, HNRNPC, SLTM, MDH2, ATP5F1E, AEBP1, ITGB1, RPL34, RPL28, MPG, PTGIR, HSPA8, COPZ2, SPARCL1, UQCRB, COX7A2, RABAC1, SELENOM, TAGLN2, ZBTB20, HGF, ADIRF, EZR, TXN, RPL15, GSN, RTL8C, SAR1A, RPL13A, HSPE1, CPNE3, BABAM1, UBB, HDGF, RPS19, RNASE4, CDK2AP1, RARS2, LSM8, GAS6, TMED4, MRC2, CMBL, SOD1, C1QBP, MAGED2, EEF2, RRAS, HOXC9, LBH, CD302, GUCY1A2, PDGFRB, SARAF, MGA, REV3L, PRSS23, CPE, ANKRD11, ATP5MC1, EPCAM, SPON2, NDUFB2, GPX3, PREX2, TCEAL1, PDLIM5, ATP5MC3, NEGR1, COX7C, LPAR1, CTSF, MYO9A, CYB5A, ROCK2, PHYH, SPP1, ASAH1, UBE2R2, EMILIN1, CP, CACNA2D1, ATOX1, TLN1, RPL7A, CLEC11A, OSTC, CAMK2N1, SSPN, ARL6IP1, TIMP3, HADHB, SUMO2, G0S2, RPS17, MYL12A, CD99, MYL9, UBL3, ANGPTL1, LGALS1, BGN, GOLGA3, COL6A2, MT-ATP6, MT1G, UFM1, LAMA4, CTBP2, ATP1B1, CYSTM1, KANK2, ANP32B, RPS21, SEPTIN11, FBLN1, RTN4, ERLEC1, MATN2, FRZB, RPS24, ANXA7, TSC22D3, CHIC2, SMIM24, RBPJ, COA3, ZEB1, DAAM1, ACAA2, SMIM14, COPB1, MRPS24, SDF2, MGP, AIG1, CDC42BPA, PJA2, TMEM204, PPP1R15A, ARL6IP5, MCTS1, SUMO1, CALD1, CNPY2, RBX1, ARCN1, TIMP1, ANKRD10, ENAH, TEAD1, DECR1, TMEM176B, SAT1, MT-ND2, DNAJA1, ADAMTSL2, PMEPA1, SPTBN1, FBLN5, C11orf96, RPL39, C1R, RARRES2, DLC1, COL1A2, A2M, LHFPL6, SRGN, SEPTIN2, CYB5R3, PDGFRA, ATP5MG, NDUFS5, CAVIN1, NDUFA11, RBP5, YAP1, EIF4H, MTCH1, RNH1, RPL18, OCIAD2, SELENOF, OLFML3, PTMS, SMARCE1, CBX3, HSPA9, CPED1, COX8A, SETX, MFAP4, SSR1, RPL10A, TCF21, PALLD, MPC2, ZNF106, TUBB, ZFP36, CD44, EVA1B, FMO3, METTL9, SMARCA5, SMOC2, COL1A1, ATP5PF, GXYLT2, IMPA2, CCL2, CLTB, PCOLCE, COL12A1, DEFB1, AOC3, LEPROT, RPL10, ATP5MC2, QKI, CA2, LUM, PTGES3, MXRA7, KCNJ8, RPL21, PFDN1, COX6B1, DPYSL2, DCN, ECRG4, ZNF503, CCDC124, NDUFS6, PHLDA3, MMP24OS, PSIP1, SMS, HSP90B1, TUBA1A, ZNHIT1, HNRNPDL, DDX46, SYNE2, CRTAP, MSRB3, EPS8, TMEM35B, RPN2, PNRC1, GPX4, LAMA2, FTL, BLOC1S1, CTSB, NR2F2, ACTR3, PDLIM1, FXYD2, RPS25, CHPT1, ARPC5, EDNRB, RWDD1, IRS2, SRSF5, EMP3, ZNF148, ARID5B, RPL11, PHPT1, TMEM258, ARHGEF12, ACTN1, VAMP8, CCDC186, ITGBL1, FXYD1, SEC63, SELENOH, USP47, SCARB2, COL3A1, TMEM14B, SREK1, DST, GSTM3, BHMT2, CDH11, RACK1, RPS8, IRF2, RPLP1, RAB10, RPL7L1, CYGB, PRR13, ACYP2, DNPH1, RHOBTB3, SON, GTF2I, MT-CYB, COX6A1, VCL, SH3BGRL3, NDUFA1, SSR3, NR4A1

Column: mmc4.xlsx-Myofibroblast_cluster-Dataset_S3_Markers_of_non-immune_cell_clusters_from_normal_cell_atlas_Related_to_Figure_4
Caption: mechanism similar to that of benign collecting duct cells (Figures 4B and S3A–S3D and **Dataset S3**)  Dataset S3. Markers of nonimmune cell clusters from normal cell atlas, related to Figure 4
Genes (652): HSPD1, SENP6, FTL, PDGFA, SLC25A3, PTP4A3, FAM107B, ANKRD12, CPE, SSB, TPM4, SLIRP, TAF7, SUMO2, PAFAH1B1, HNRNPM, FOS, GOLIM4, ACY1, ITM2B, TLE5, BPTF, NFIA, PPP1R14A, STAT3, ISYNA1, CREM, CRIP1, MAP1B, APRT, EEA1, LRRC32, ATP1B3, EDNRA, MT1G, WASF2, ANXA1, DEK, COL1A2, NDUFB2, CAV1, SRSF3, CD46, MPRIP, IK, IGFBP2, IER5L, PPP1CB, NDUFA1, RBP5, U2SURP, PJA2, DST, MDH2, HSPA8, TGFB1I1, ASS1, CAMK2N1, PRDX2, TXN, CHURC1, EBF1, PPDPF, TLN1, COX5A, ATP5MF, ACAA2, UGT2B7, ATP5IF1, ROCK2, KMT2E, COX7A1, PRDX3, ATP6V1D, PAWR, TM4SF1, BGN, SRRM2, CD99, HINT1, SERPINI1, ECH1, MYL9, CEBPD, ZBTB20, TMEM176B, MRPS24, PALM2AKAP2, SUCLG2, HLA-DRA, GSN, ATP5F1D, COX4I1, SEPTIN7, SAT2, KLF2, LMNA, CTSH, CFL1, ARHGEF17, RGS5, RPS3, ALDH2, HSPE1, VAMP2, MAP3K20, FCGRT, HERPUD1, PTN, FXYD1, ANKRD11, RNF181, ATP5PO, MT-CO1, ATP1B1, EGR1, A2M, AOPEP, HMGB1, MYO6, NDUFC1, HLA-E, H1-0, ACAT1, SEPHS2, ATP6V0B, ACADM, COX4I2, MUSTN1, ACSM2A, CD24, DDX17, SPINT2, TXNIP, CALM2, DECR1, ZFP36, TBCB, ANXA5, MAP4, COX8A, C1QBP, CD81, SLC25A6, TMEM141, CHD4, IFITM3, CRTAP, NPC2, RARRES2, GSTP1, PDGFRB, CTSB, ZNHIT1, TPM1, ID3, AKR1A1, RPL31, LTBP1, LDHB, VCL, H1-10, BRI3, RPS29, CMBL, HIPK2, CNBP, PCK1, UBA2, PLAC9, SBDS, LBH, COL18A1, TBX3, KGD4, CSNK1A1, PEBP1, KLHL23, MPHOSPH8, RDX, SERPING1, CD9, BCAP29, TSPO, NQO2, IMPA2, NDUFS7, RRAD, UQCRFS1, COX6B1, SF1, VDAC1, NR4A1, BHMT, MPC1, GTF2H5, YWHAZ, GADD45B, NR2F2, PTMS, ATP5ME, GHITM, COA3, ARID5B, AKAP12, SPARC, HINT2, DDT, FTH1, CAVIN3, NDUFA3, ROMO1, ATP5MK, MICOS10, CXXC5, FIS1, CYBA, TBX2, SAT1, ZEB2, ROCK1, DEFB1, IER2, TUBA1B, PFN1, CD63, SMS, CD74, AKR7A2, SLC3A1, PHYH, GRHPR, CA2, PCBD1, HES4, NME3, PNN, ADAMTS1, BAG1, SCAF11, CIRBP, NFIC, PPA1, INPP4B, SOD1, ARPC5, SYTL2, CHCHD10, LHFPL6, RBM25, MTDH, PMEPA1, SPARCL1, PCSK1N, NFKBIA, ATP5F1B, ALDH6A1, TIMP3, GTF3C6, ACTN4, MYL6, COX7B, GCSH, GOLGB1, OCIAD2, C12orf57, HP1BP3, RCAN2, PTGR1, PLN, CTSC, ATP5MJ, LAMTOR5, LUC7L3, ATP5PD, BDH2, ATP5MC1, ATRX, SRGN, TSC22D3, RTN4, DLC1, PTMA, ADI1, UQCR10, NAT8, EPB41L2, NBEAL1, BHMT2, HNRNPDL, NDUFB6, S100A13, MT1X, ZEB1, REXO2, SF3B2, FXYD2, GLS, FBP1, ACTG1, VIM, PPP1R12A, PDZK1IP1, TPR, TMSB4X, NUPR1, SNCG, SOD3, ZFHX3, CDC42BPA, BCLAF1, CNDP2, KLF9, TOB1, NRGN, FERMT2, GJA4, NTRK3, ANGPT2, H3-3B, IQGAP1, DDAH2, NDRG1, DBNDD2, PLS3, CYB5R3, CYSTM1, PRKAR1A, MT1F, NR2F1, ACTN1, FAU, GUCY1B1, NDUFB9, JUNB, MT-ND4L, KRT8, FLNA, SYNPO2, ECI2, PDE5A, CRIP2, ACTA2, HSPA5, IFITM2, TMA7, BKGD, ATP5F1C, STOM, TPM2, DYNLT3, CAT, SLC25A5, CSRP1, BHLHE40, PRDX6, BOD1L1, BTG2, CAPZB, ATP6V0E1, GPX3, PCM1, MMP24OS, HNRNPR, PGK1, RSF1, HOPX, MIDN, MT1H, DAB2, VAMP8, HCFC1R1, TAGLN, NAP1L1, SEPTIN2, PPP1R12B, NDUFV2, GLRX5, ARHGDIB, ATOX1, S100A10, ETFB, DSTN, MDH1, PHB1, ECRG4, CD151, TPT1, HNRNPH3, ARMCX3, IFI16, MT1E, GNAS, NES, SLC3A2, NOTCH3, KCNE4, TJP1, MIOX, COX5B, COXFA4L2, SMIM24, KMT2A, GPX4, GNAI2, TAGLN2, NDUFB3, SRSF11, EZR, MYH9, MGP, EDIL3, JUND, PDZK1, METTL9, PLAAT3, RRAS, RCN2, EPCAM, FUS, CAVIN1, MBNL1, PCNP, GATM, C11orf58, RPL23, TCF4, ATP5MG, CXCL14, HADHB, RERGL, UQCRB, NDUFS8, CCDC85B, MSRB3, CYB5A, HEBP2, NR3C1, ENO1, UQCRQ, UQCR11, MCAM, MGST1, TSC22D1, SDHC, NGRN, YWHAQ, MRPL41, S100A11, NDUFS4, PALLD, ATP6V0C, MEF2C, CRISPLD2, TMEM47, LMO4, ERH, FOXC2, TUBA1A, VASN, PGF, MAL, NR4A2, TIMP1, ARPC1A, FILIP1L, TBC1D1, SOD2, TSTD1, ZBTB38, SELENOP, EID1, NDUFA2, DNPH1, MYLK, SLIT3, COL4A2, SPP1, PPCS, PEPD, HNRNPA3, AURKAIP1, GSTM3, ALDOB, ATP5MC3, MEIS2, C11orf96, TINAGL1, LPP, ZRANB2, CEBPB, ATP6V1F, LUC7L2, PDLIM1, PDLIM5, PRR13, AHNAK, RHOA, ZFP36L1, TIMP2, BBOX1, ECHS1, MRPL34, IDH2, ANXA4, SUCLG1, LGALS1, ID4, MPC2, MIF, CSRP2, PNISR, ANP32B, ITGA1, NUCKS1, YBX3, TMEM205, ALDH1A1, APOE, ATP5F1E, GNG5, CDC50A, SORBS2, SRSF10, NDUFB5, ADIRF, HLA-DRB1, EMP3, MRFAP1, MFGE8, CDKN1C, JAG1, TMBIM6, EPS8, UACA, CRIM1, ARGLU1, RPS17, OAZ2, GAPDH, ECI1, BLVRB, BST2, ID1, RPS28, SELENOM, HIGD2A, RBM39, CTSD, TIMM13, LSM3, PKIG, S100A4, ATP5PF, CALD1, CRYAB, EPAS1, CRYL1, BNIP3, UQCRH, PGRMC1, VPS13C, NIBAN1, TXNDC17, PRDX1, IGFBP7, ITGB1, PHLDA1, NDUFAB1, ISCU, FRZB, ARL6IP1, GSTA1, NDUFB11, BBX, RABAC1, SFPQ, PNRC1, PSIP1, SERF2, H2AJ, CBR1, UTRN, RBM3, ATP5F1A, RSL24D1, SELENOW, DDX5, KTN1, TCEAL3, PPIG, ADGRF5, MT-ND1, CIB1, TRAPPC5, MACF1, TPM3, BTG1, HNRNPU, ATP5PB, CAV2, SEPTIN11, BTF3, TNS1, B2M, PABPC1, ATP1A1, RIDA, ZC3H13, CFDP1, TUBB, ACAA1, DCXR, SON, GSTA2, MRPL57, NDUFA5, ACADVL, SH3YL1, GUCY1A1, PRDX5, TMEM176A, GLRX, DYNLL1, BCAM, TNFSF10, SERINC3, N4BP2L2, SYNE2, TBCA, SCP2, UBB, CISD1, SH3BGRL, MAGED2, KANK2, COX7C, NRARP, JAK1, MYH11, NDUFA6, SERPINB6, MARCKS, IRF2BP2, RHOB, H1-2, ACTB, NDUFS6, DUSP1, MXRA7, DBI, TOMM5

Column: mmc4.xlsx-Others_cluster-Dataset_S3_Markers_of_non-immune_cell_clusters_from_normal_cell_atlas_Related_to_Figure_4
Caption: mechanism similar to that of benign collecting duct cells (Figures 4B and S3A–S3D and **Dataset S3**)  Dataset S3. Markers of nonimmune cell clusters from normal cell atlas, related to Figure 4
Genes (384): TM9SF3, ATRX, LAPTM4A, SYNE2, TCEAL4, CD59, ATP5MJ, ACTB, TNFSF10, CD9, TMEM14B, FTL, ATP5F1E, ATP5MC3, TMBIM4, JUN, HLA-E, SPP1, MRPL33, SPTBN1, HLA-B, CD151, SLC3A2, EIF3K, RHOC, PPA1, SELENOP, CTSC, HERPUD1, NDUFB4, LMAN1, TMEM50A, HLA-DRB1, CANX, PCSK1N, ACSM2A, ATP6V1F, HIGD2A, SNU13, TSTD1, B2M, COX7A2, MRPL41, ECI1, MRPL34, ATP5ME, TAX1BP1, YBX1, NDUFS8, TPM3, NDUFB2, HSPA5, AIG1, COX5A, GOLGA4, PPP1R1A, CALM2, CISD1, ATP5PD, TSC22D1, ATP5F1B, PDIA6, MRPS6, CD164, TMCO1, GLS, HADHB, IER2, GPX3, BTG1, IFITM3, LGALS3, COX7C, CYC1, TMBIM6, BAG1, TMEM176A, FOS, SLC25A5, PDZK1IP1, PNKD, TMEM141, PEPD, ECHS1, ATP6V0C, PRR13, TPT1, CALM1, KDELR1, BEX3, APP, NDUFA11, NDRG1, ATP5MG, CLU, COX4I1, ARLN, NDUFA5, MT-CYB, MMP24OS, BBOX1, ZFP36L1, CMBL, ARHGAP29, MT2A, KRT10, SELENOM, GOLGB1, ENO1, KTN1, MGST1, KRTCAP2, GCSH, ATP5F1D, DSTN, GNAS, SMIM24, IL6ST, TPM1, VIM, ASAH1, SARAF, HEBP2, ATP6AP2, SUCLG1, HMGN1, ATP5F1C, AHNAK, CD63, SRP9, NDUFA13, ARGLU1, NDUFAB1, ATOX1, CTSB, MT-ND1, FTH1, CEBPD, CRYAB, NDUFB3, UQCR10, ADI1, SPAG9, CCPG1, ID1, ATP5PO, RAB13, APOE, MIOX, WSB1, JUND, ACY1, CD74, PCK1, BKGD, IFITM2, CLTC, S100A10, GNG11, EZR, NDUFA7, CST3, TIMP3, SNRPN, KRT8, TXN, NDUFA6, PRDX2, MT1F, PEBP1, SERINC1, SQSTM1, RIDA, BCAP31, PRDX3, CHCHD2, ATP1B1, HSPD1, VAMP8, HSP90B1, COX20, NDUFA12, TMEM52B, GADD45A, HSBP1, ALDH6A1, CD81, MRPS24, APLP2, NDUFS7, FCGRT, EPCAM, TMA7, GSTA2, MT-ND6, AKR1A1, PTGR1, KNG1, TMSB10, ATP5F1A, SCAF11, MT1E, NDUFS6, HLA-C, MTDH, MT1G, CA2, TGOLN2, LAMP1, NDUFV2, UQCR11, ERP29, ATRAID, UQCRH, SPCS2, DDX5, SSR4, KRT18, MPC2, CYCS, MT-ND3, COXFA4, GSTM3, NDUFA1, GATM, PPIB, CYS1, NDUFS4, PDIA3, ACAA1, MICOS10, DDX17, UQCRFS1, COX7B, REEP5, RPL8, HSPA1A, MDH1, COX6C, ATP6V0B, RABAC1, N4BP2L2, SLC25A6, CBR1, TPI1, ADIRF, PGRMC1, GINM1, OCIAD2, TMEM205, ACTG1, SERBP1, ERH, PTTG1IP, ACTN4, ALDH2, CTSH, HLA-DRA, TMED4, GNG5, CTNNA1, GSTP1, SLC25A4, COX8A, NQO2, ATP5MK, GSN, SEPTIN7, RBP5, BRI3, BHMT2, AURKAIP1, PCMTD1, SH3BGRL, HLA-A, PNISR, CNDP2, RBM39, S100A6, BSG, TMEM176B, IDH2, UGT2B7, TMEM59, ZBTB20, TRAM1, SH3YL1, UQCRB, MICOS13, MT1H, HSPB1, MT-CO1, VDAC2, NDUFB7, DCXR, ATP5MC2, SNRPE, CNN3, SPCS1, SMS, PKM, MT-CO2, CTSD, JAK1, MOCS2, SPINT2, FBP1, HSP90AA1, EIF4A1, COX5B, NDUFB10, SLC3A1, TMED10, ASS1, CALD1, NME2, AKR7A2, SEC62, CHCHD10, PRDX5, CALR, CYSTM1, RPS21, GLRX5, LRPAP1, PHYH, RTN4, TMEM256, ATP6V0E1, IGFBP7, SON, NDFIP1, ATP5MF, CD46, MT-ND2, NDUFB1, SYPL1, DUSP1, COA3, YBX3, HINT2, MT1X, NAT8, TMSB4X, SRRM2, LDHB, NPC2, FXYD2, SUMO1, CD24, HSPA8, PDZK1, BHMT, COX6B1, MPC1, CTSL, PLAAT3, CNPY2, MT-ND4, DAB2, SKP1, VAMP2, PRRC2C, AKAP9, SRI, ALDOB, ATP5MC1, DEFB1, CXCL14, GSTA1, LEPROT, MT-ATP6, ARL6IP5, ATP5PF, PSAP, GRHPR, ITGB1, CYBA, ANXA2, LAMP2, CKB, ITM2B, SLC25A3, MT-CO3
